Paper: PMC6949271 (part 1 of 3)
Gene lists read by software from the paper's tables and supplementary files (Rummagene). Names were converted to human gene symbols, whatever the organism studied; row order is not kept.

Column: 41467_2019_13981_MOESM4_ESM.xlsx-TOPBP1-TOPBP1_interacting_proteins_identified_by_MS_MS
Caption: Downregulation of TOPBP**1**  Supplementary Data 1
Genes (2372): AAMDC AAMP AARS1 AARS2 AASDHPPT AASS ABCC9 ABCD3 ABCE1 ABCF1 ABCF2 ABHD10 ABHD16A ABI1 ABI2 ABRACL ABT1 ACACA ACAD9 ACADSB ACADVL ACAT1 ACAT2 ACBD3 ACIN1 ACLY ACOT13 ACOT7 ACOT8 ACOT9 ACOX1 ACP1 ACP6 ACSF3 ACTC1 ACTG1 ACTL6A ACTN1 ACTN4 ACTR1A ACTR1B ACTR2 ACTR3 ACTR5 ACYP2 ADA ADAR ADD1 ADGRG4 ADI1 ADO ADRM1 ADSL ADSS2 AFDN AFF4 AFG2A AFG3L2 AGAP3 AGK AGL AGPS AGTPBP1 AHCY AHCYL1 AHNAK AHSA1 AIFM1 AIMP1 AIMP2 AK2 AKAP12 AKAP13 AKAP17A AKAP8 AKAP8L AKR1B1 AKR7A2 ALAS1 ALDH16A1 ALDH18A1 ALDH1B1 ALDH2 ALDH6A1 ALDH7A1 ALDH9A1 ALDOA ALKBH4 ALKBH5 ALOXE3 ALYREF AMOT AMPD2 ANKHD1 ANKRD17 ANKRD26 ANKRD28 ANKRD55 ANKZF1 ANLN ANP32A ANP32B ANP32E ANTXR1 ANXA11 ANXA2 ANXA5 AP1B1 AP1G1 AP1M1 AP2A1 AP2A2 AP2B1 AP2M1 AP3B1 AP3D1 AP3M1 AP3S1 AP3S2 APEX1 API5 APIP APOBEC3C ARCN1 ARF1 ARF4 ARF5 ARFIP2 ARG1 ARHGAP10 ARHGAP5 ARHGDIA ARHGEF2 ARL1 ARL6IP4 ARMC6 ARMC8 ARPC1A ARPC2 ARPC3 ARPC4-TTLL3 ARPC5 ARPC5L ARRB1 ARRB2 AS3MT ASB6 ASCC1 ASCC2 ASCC3 ASF1A ASH2L ASMTL ASNS ASNSD1 ASPH ASPRV1 ASRGL1 ASS1 ATAD3A ATAD3B ATG7 ATIC ATOX1 ATP1A1 ATP1B3 ATP2A2 ATP5F1A ATP5F1B ATP5F1C ATP5F1D ATP5IF1 ATP5ME ATP5MG ATP5MK ATP5PB ATP5PD ATP5PF ATP5PO ATP6V0C ATP6V1A ATP6V1B2 ATP6V1E1 ATXN10 ATXN2 ATXN2L AUP1 AURKA AURKB AZGP1 B2M BABAM1 BAG2 BAIAP2 BAIAP2L1 BANF1 BAP1 BARD1 BAZ1B BBS1 BBS2 BBS5 BBS7 BBS9 BBX BCAP31 BCAS2 BCCIP BCLAF1 BCR BLM BLMH BLOC1S5 BLTP3A BMS1 BOD1L1 BOLA1 BOLA2 BOLA3 BOP1 BPI BPNT1 BRAP BRCA1 BRCC3 BRD9 BRIP1 BRIX1 BRK1 BSG BTF3 BUB3 BYSL BZW2 C11orf58 C12orf43 C17orf75 C19orf44 C1D C1QBP C1orf122 C1orf35 C3orf38 C8orf33 C8orf82 C9orf40 C9orf78 CA2 CA8 CACYBP CAD CALD1 CALM2 CALML5 CALR CALU CAMK2D CAMK2G CAMSAP2 CAND1 CANX CAPN1 CAPN2 CAPNS1 CAPRIN1 CAPS2 CAPZA1 CAPZA2 CAPZB CARHSP1 CARM1 CARMIL1 CARNMT1 CARS1 CASC3 CASP14 CASP3 CASP6 CASP9 CAT CBR1 CBR4 CBS CBX3 CBX5 CCAR1 CCAR2 CCDC12 CCDC124 CCDC25 CCDC47 CCDC59 CCDC6 CCDC88A CCDC88C CCDC92 CCL20 CCNB1 CCNK CCNT1 CCS CCT2 CCT3 CCT4 CCT5 CCT6A CCT7 CCT8 CCZ1 CD2AP CD2BP2 CD99 CDC123 CDC20 CDC23 CDC37 CDC42 CDC42BPB CDC45 CDC5L CDC73 CDIPT CDK11A CDK13 CDK2 CDK4 CDK5 CDK9 CDKN2A CELF4 CENPM CEP170 CEP43 CETN2 CETN3 CFAP20 CFL1 CFL2 CGGBP1 CHCHD2 CHCHD3 CHD1 CHD4 CHEK1 CHERP CHLSN CHMP1A CHORDC1 CHTOP CHUK CIAO1 CIAO2B CIAPIN1 CIMIP6 CIRBP CISD1 CISD2 CKAP2 CKAP4 CKAP5 CKB CKMT1A CKS1B CLASP2 CLIC1 CLN6 CLP1 CLPB CLPX CLTA CLTB CLTC CLUH CMAS CMBL CMC1 CMC4 CMSS1 CMTR1 CNBP CNN3 CNOT1 CNOT10 CNOT11 CNOT2 CNOT3 CNOT9 CNP COA7 COASY COLGALT1 COMMD2 COMMD4 COPA COPB1 COPB2 COPE COPG1 COPS2 COPS3 COPS4 COPS5 COPS6 COPS7B COPS8 COQ8A CORO1C COX17 COX4I1 COX7B COXFA4 CPA4 CPNE3 CPOX CPS1 CPSF3 CPSF6 CPSF7 CPVL CREBBP CRKL CRYAB CS CSDE1 CSE1L CSK CSNK1E CSNK2A1 CSNK2A2 CSNK2B CSRP2 CSTA CSTB CSTF2 CTBP1 CTBP2 CTCF CTH CTNND1 CTPS1 CTPS2 CTR9 CTSD CTTN CUL1 CUL3 CUL4B CUL5 CUL7 CWC22 CWF19L1 CWF19L2 CYB5R3 CYC1 CYFIP2 CYRIB DAP3 DARS1 DARS2 DAXX DBI DBNL DBR1 DCAF1 DCAF16 DCAF7 DCD DCP1A DCPS DCTD DCTN1 DCTN2 DCTN3 DCTN6 DCTPP1 DCUN1D5 DCXR DDA1 DDB1 DDOST DDT DDX1 DDX17 DDX18 DDX19A DDX20 DDX21 DDX23 DDX24 DDX27 DDX31 DDX39A DDX39B DDX3X DDX41 DDX46 DDX47 DDX49 DDX5 DDX50 DDX52 DDX54 DDX55 DDX59 DDX6 DECR1 DECR2 DEFA3 DEGS1 DEK DENR DERA DFFA DHX15 DHX29 DHX30 DHX36 DHX37 DHX57 DHX9 DIABLO DIAPH1 DICER1 DIDO1 DIMT1 DIS3 DKC1 DLAT DLD DLST DMAP1 DMD DNAAF10 DNAH3 DNAH5 DNAH6 DNAJA1 DNAJA2 DNAJA3 DNAJB1 DNAJB11 DNAJB6 DNAJC1 DNAJC10 DNAJC19 DNAJC2 DNAJC7 DNAJC8 DNAJC9 DNMT1 DNPEP DOCK11 DOCK7 DPM1 DPYSL2 DPYSL5 DRC7 DRG1 DSC1 DSG1 DSP DSTN DTYMK DUSP3 DUT DYNC1H1 DYNC1I1 DYNC1I2 DYNC1LI1 DYNC1LI2 DYNC2I1 DYNC2I2 DYNC2LI1 DYNLL1 DYNLL2 DYNLRB1 DYNLT1 EARS2 EBNA1BP2 EBP ECH1 ECHDC1 ECHS1 ECI2 ECPAS EDC3 EDC4 EDF1 EEF1A1 EEF1B2 EEF1D EEF1E1 EEF1G EEF2 EEFSEC EFTUD2 EGLN1 EHD1 EIF1 EIF1AD EIF1AX EIF2A EIF2AK2 EIF2B1 EIF2B2 EIF2B3 EIF2B4 EIF2D EIF2S1 EIF2S2 EIF2S3 EIF3A EIF3B EIF3C EIF3D EIF3E EIF3F EIF3G EIF3H EIF3I EIF3J EIF3K EIF3L EIF3M EIF4A1 EIF4A3 EIF4B EIF4E EIF4E2 EIF4EBP1 EIF4G1 EIF4G2 EIF4G3 EIF4H EIF5 EIF5A EIF5B EIF6 ELAC2 ELAVL1 ELOA ELOB ELOC ELP1 ELP2 ELP3 EMC2 EMD EML4 ENAH ENO1 ENSA ENY2 EPRS1 EPS15L1 ERC1 ERCC3 ERH ERI3 ERLIN1 ERLIN2 ERP44 ESD ESYT2 ETF1 ETFA EWSR1 EXD2 EXOC1 EXOC2 EXOC3 EXOC4 EXOC5 EXOC6B EXOC7 EXOSC1 EXOSC10 EXOSC2 EXOSC3 EXOSC4 EXOSC5 EXOSC6 EXOSC7 EXOSC8 EXOSC9 EZR FABP5 FAF2 FAH FAHD1 FAHD2A FAM120A FAM120B FAM168B FAM50A FAM91A1 FAR1 FARSA FARSB FASN FAU FBL FBLL1 FBXO21 FBXO22 FBXO3 FBXO31 FBXW11 FDPS FEN1 FERMT2 FGA FGB FHL1 FHL3 FIP1L1 FIS1 FKBP1A FKBP3 FKBP4 FKBP7 FKBP8 FLAD1 FLII FLNA FLNB FLOT1 FLOT2 FLYWCH2 FMR1 FN3KRP FNTA FOXK1 FPR2 FRG1 FRYL FSCN1 FSD1 FTO FTSJ3 FUBP1 FUBP3 FUS FXR1 FXR2 G3BP1 G3BP2 G6PD GADD45GIP1 GALK1 GANAB GAPDH GAPVD1 GAR1 GART GATD3 GCAT GCDH GCLM GCN1 GDI2 GEMIN2 GEMIN4 GEMIN5 GEMIN6 GFPT1 GGCT GGH GID4 GID8 GIGYF2 GINS1 GINS2 GINS3 GINS4 GLDC GLO1 GLRX GLRX3 GLUD1 GLUL GMDS GMPPA GMPPB GMPS GNB1L GNB2 GNE GNL2 GNL3 GNL3L GNPNAT1 GOLGA2 GOLGA4 GOT2 GPATCH11 GPATCH4 GPATCH8 GPHN GPI GPKOW GPN1 GPRASP2 GPS1 GPX1 GPX4 GRB10 GRB2 GRHPR GRK6 GRPEL1 GRSF1 GRWD1 GSDMA GSK3B GSPT1 GSR GSTA5 GSTM2 GSTM3 GSTP1 GTF2B GTF2F1 GTF2H1 GTF2H2C GTF2H3 GTF2H4 GTF2H5 GTF2I GTF3C1 GTF3C2 GTF3C3 GTF3C4 GTF3C5 GTPBP1 GTPBP4 GTPBP6 GYS1 H1-0 H1-10 H1-2 H1-3 H1-4 H2AC14 H2AC20 H2AC21 H2AZ2 H3-3B H4C1 HACD2 HACD3 HACL1 HADHA HADHB HAGH HARS1 HAT1 HAUS4 HAUS6 HAX1 HBA1 HBB HBS1L HCFC1 HDAC1 HDAC2 HDAC6 HDAC8 HDGF HDGFL2 HDHD2 HDHD5 HDLBP HEATR3 HELLS HERC5 HEXIM1 HIGD1A HINT1 HIVEP3 HK1 HK2 HM13 HMCES HMGB1 HMGB2 HMGB3 HMGCL HMGCS1 HMGN3 HMMR HNRNPA0 HNRNPA1 HNRNPA2B1 HNRNPA3 HNRNPAB HNRNPC HNRNPD HNRNPDL HNRNPF HNRNPH1 HNRNPH2 HNRNPH3 HNRNPK HNRNPL HNRNPLL HNRNPM HNRNPR HNRNPU HNRNPUL1 HPRT1 HSBP1 HSD17B10 HSD17B12 HSD17B4 HSD17B8 HSDL2 HSP90AA1 HSP90AB1 HSP90B1 HSPA14 HSPA1B HSPA4 HSPA4L HSPA5 HSPA6 HSPA8 HSPA9 HSPB1 HSPBP1 HSPD1 HSPE1 HSPE1-MOB4 HSPH1 HTATSF1 HUS1 HUWE1 HYPK IAH1 IARS1 IBA57 ICMT IDE IDH2 IDH3A IDH3B IDI1 IFT74 IGBP1 IGF2BP1 IGF2BP2 IGF2BP3 IK IKBKG ILF2 ILF3 ILKAP IMMT IMPA1 IMPDH2 INO80C INTS13 INTS14 IPO4 IPO5 IPO7 IPO9 IQGAP1 IRF2BP2 IRS4 ISOC1 ISOC2 ISY1 ISYNA1 ITGA1 ITPA IVNS1ABP JMJD6 JPT1 JUP KARS1 KAT8 KATNA1 KATNAL2 KATNB1 KCTD12 KCTD15 KCTD6 KCTD7 KDM1A KDM3B KDM5A KHDRBS1 KHSRP KIF11 KIF13B KIF14 KIF1B KIF21A KIF23 KIF2A KIF2C KIF4A KIF5B KIN KLC2 KLF16 KLHL7 KMT5C KNOP1 KPLCE KPNA1 KPNA2 KPNA3 KPNA4 KPNB1 KPRP KRI1 KRR1 KTN1 LACTB LAMC2 LAMP1 LAMTOR5 LANCL1 LANCL2 LAP3 LARP1 LARP4 LARP4B LARP7 LARS1 LAS1L LBR LCMT2 LCN2 LDHA LDHB LETM1 LGALS7 LHX9 LIMS1 LIN28B LIN7C LLPH LMAN1 LMNA LRIG1 LRPPRC LRRC23 LRRC40 LRRC47 LRRC59 LRRFIP1 LRRK1 LSM12 LSM14A LSM2 LSM3 LSM5 LSM6 LSM7 LTV1 LUC7L LUC7L2 LUC7L3 LY75 LYAR LYPLA1 LYPLA2 LYPLAL1 LYRM4 MAD2L1 MAEA MAGEB5 MAGED1 MAGED2 MAGOHB MAP1B MAP1S MAP2K1 MAP2K3 MAP4 MAP4K4 MAP7 MAP7D1 MAP7D3 MAPK1 MAPK10 MAPK14 MAPK1IP1L MAPK3 MAPKAPK3 MAPRE1 MAPRE2 MARCKS MARCKSL1 MARK4 MAT2A MAT2B MATR3 MAZ MBNL1 MCCC2 MCM2 MCM3 MCM4 MCM5 MCM6 MCM7 MCMBP MCRIP1 MCRS1 MCTS1 MDC1 MDH1 MDH2 MDN1 ME2 MED1 MED16 MED18 MED20 MED22 MED24 MED9 MELK MEMO1 MEPCE METAP2 METTL13 METTL2A METTL2B METTL6 MID1 MIF MKI67 MKLN1 MLLT11 MMAB MMS19 MORF4L2 MOV10 MPHOSPH10 MPHOSPH6 MPP2 MRE11 MRPL11 MRPL12 MRPL14 MRPL17 MRPL19 MRPL20 MRPL21 MRPL22 MRPL23 MRPL24 MRPL30 MRPL37 MRPL38 MRPL39 MRPL4 MRPL43 MRPL44 MRPL45 MRPL46 MRPL47 MRPL49 MRPL53 MRPL54 MRPS10 MRPS12 MRPS14 MRPS15 MRPS16 MRPS17 MRPS18B MRPS2 MRPS21 MRPS22 MRPS23 MRPS25 MRPS26 MRPS27 MRPS28 MRPS30 MRPS31 MRPS34 MRPS35 MRPS5 MRPS6 MRPS7 MRPS9 MRTO4 MSH2 MSH6 MSN MSRB1 MSRB2 MT-ATP6 MT-ATP8 MT-CO2 MTA2 MTAP MTDH MTHFD1 MTHFD1L MTHFD2 MTHFD2L MTOR MTPAP MTPN MTREX MVB12A MVD MYBBP1A MYCBP MYD88 MYH10 MYH9 MYL1 MYL12A MYL6 MYLK MYLK2 MYO7B NAA10 NAA15 NAA25 NAA30 NAA50 NABP2 NACA NADK2 NAE1 NAF1 NAMPT NAP1L1 NAP1L4 NARF NARS1 NASP NAT10 NAV2 NAXE NBN NCAPD2 NCAPD3 NCAPG NCAPG2 NCAPH NCBP1 NCBP2 NCCRP1 NCKAP1 NDUFA12 NDUFA13 NDUFA5 NDUFA6 NDUFA7 NDUFA8 NDUFAB1 NDUFAF3 NDUFAF4 NDUFB4 NDUFB9 NDUFS1 NDUFS2 NDUFS3 NDUFS6 NDUFS7 NDUFS8 NEDD8 NEK6 NEK9 NELFA NELFB NEMF NFKBIL1 NFS1 NFU1 NHERF2 NHP2 NIP7 NIPSNAP1 NIT1 NKAP NKRF NLE1 NME1 NME1-NME2 NME4 NMT1 NOB1 NOL7 NOL9 NOLC1 NOM1 NONO NOP10 NOP16 NOP2 NOP56 NOP58 NOP9 NOSIP NPEPPS NPM1 NPM3 NRN1L NSF NSL1 NSMCE1 NSMCE2 NSMCE3 NSMCE4A NSUN2 NT5DC1 NTMT1 NTPCR NTRK3 NUBP2 NUBPL NUCKS1 NUCLEOLIN NUDC NUDCD1 NUDT11 NUDT15 NUDT16L1 NUDT21 NUDT5 NUFIP2 NUMB NUP153 NUP155 NUP50 NUP93 NUSAP1 NVL NXN OAT ODR4 OGDH OGT OLA1 OPA1 OSGEP OTUB1 OTUD4 OTUD6B OXSR1 P4HB PA2G4 PAAF1 PABPC1 PABPC4 PABPN1 PACSIN3 PAF1 PAICS PAIP1 PAK1IP1 PALLD PANK4 PAPSS1 PARD3 PARK7 PARP1 PATL1 PATZ1 PAWR PBDC1 PCBP1 PCBP2 PCCB PCF11 PCID2 PCMT1 PCNA PCNP PCYT1A PDAP1 PDCD10 PDCD11 PDCD2 PDCD2L PDCD4 PDCD5 PDCD6 PDCD6IP PDE12 PDE6C PDHA1 PDHB PDIA3 PDIA4 PDIA6 PDK1 PDK2 PDK3 PDXK PDXP PEBP1 PEDS1-UBE2V1 PEF1 PELO PELP1 PEPD PES1 PEX14 PFAS PFDN1 PFDN2 PFDN4 PFDN5 PFDN6 PFKFB3 PFKL PFKM PFKP PFN1 PFN2 PGAM1 PGAM5 PGD PGK1 PGLS PGM3 PGP PGRMC1 PHAX PHB1 PHB2 PHF5A PHF6 PHF8 PHGDH PI4KA PIH1D1 PIK3C2A PIN1 PIN4 PINX1 PIP4K2A PIP4K2B PIP4K2C PIP5K1A PITHD1 PITPNA PITPNB PITRM1 PKD2L2 PKM PKN2 PKP1 PKP2 PLCG1 PLCL1 PLEC PLK1 PLOD2 PLP1 PLPBP PLRG1 PLS3 PM20D2 PMPCA PMPCB PNN PNP PNPO POF1B POLA1 POLA2 POLD1 POLD2 POLD3 POLDIP2 POLDIP3 POLE3 POLE4 POLR1A POLR1B POLR1C POLR1D POLR1E POLR1G POLR2E POLR2F POLR2H POLR2K POLR2L POLR3A POLR3E POLR3K POLRMT POP1 POP4 POP7 PPA1 PPA2 PPAN-P2RY11 PPAT PPFIA1 PPIA PPIAL4D PPIB PPIF PPIG PPIH PPIL1 PPIL4 PPM1F PPM1G PPME1 PPP1CA PPP1CB PPP1CC PPP1R10 PPP1R12A PPP1R2 PPP2CB PPP2R1A PPP2R2A PPP2R5D PPP4C PPP4R3A PPP5C PPP6C PPP6R1 PPP6R3 PRC1 PRCC PRDX1 PRDX2 PRDX3 PRDX4 PRDX5 PRDX6 PRIM1 PRIM2 PRKAB1 PRKAG1 PRKAR1A PRKAR2A PRKCI PRKCSH PRKDC PRKRA PRMT1 PRMT3 PRMT5 PRPF18 PRPF19 PRPF3 PRPF31 PRPF38B PRPF4 PRPF40A PRPF6 PRPF8 PRPS1 PRPS2 PRPSAP1 PRPSAP2 PRRC2A PRRC2C PRTFDC1 PSAT1 PSIP1 PSMA1 PSMA2 PSMA3 PSMA4 PSMA5 PSMA6 PSMA7 PSMB1 PSMB2 PSMB3 PSMB4 PSMB5 PSMB6 PSMB7 PSMC1 PSMC2 PSMC3 PSMC3IP PSMC4 PSMC5 PSMC6 PSMD1 PSMD10 PSMD11 PSMD12 PSMD13 PSMD14 PSMD2 PSMD3 PSMD4 PSMD6 PSMD7 PSMD8 PSME1 PSME2 PSME3 PSME3IP1 PSMF1 PSMG3 PSPC1 PTBP1 PTCD3 PTER PTGES3 PTK2 PTMA PTMS PTPN11 PTPN21 PTPN6 PTRH2 PUF60 PUM1 PUM2 PURA PWP1 PWP2 PYCR1 PYCR2 PYCR3 PYGL PYM1 QKI RAB11A RAB11FIP1 RAB11FIP2 RAB11FIP5 RAB14 RAB18 RAB1B RAB34 RAB5C RAB6B RABEPK RABGGTB RABL6 RACGAP1 RACK1 RAD1 RAD17 RAD23B RAD50 RAD51 RAD9A RAE1 RAF1 RAI14 RALY RAN RANBP1 RANBP10 RANBP2 RANBP3 RANBP9 RANGAP1 RAPGEF6 RARS1 RAVER1 RBBP4 RBBP5 RBBP6 RBBP7 RBFOX2 RBM14 RBM17 RBM22 RBM25 RBM26 RBM28 RBM3 RBM33 RBM34 RBM39 RBM4 RBM8A RBMX RBPJ RBX1 RCBTB2 RCC1 RCC2 RCCD1 RCL1 RCN1 RCN2 RCOR3 RDX RECQL REPIN1 REPS1 RFC1 RFC2 RFC3 RFC4 RFC5 RHOA RHOT2 RIOK1 RIOK2 RIOX2 RMI2 RMND5A RMP64 RNASEH2A RNF114 RNF126 RNF138 RNF2 RNF20 RNF40 RNH1 RNPEP RNPS1 RO60 ROCK1 ROCK2 RPA1 RPA2 RPA3 RPAP3 RPF2 RPIA RPL10 RPL10A RPL11 RPL12 RPL13 RPL13A RPL14 RPL15 RPL17 RPL18 RPL18A RPL19 RPL21 RPL22 RPL23 RPL23A RPL24 RPL26 RPL26L1 RPL27 RPL27A RPL28 RPL29 RPL3 RPL30 RPL31 RPL32 RPL34 RPL35 RPL35A RPL36 RPL36A RPL36AL RPL37 RPL37A RPL38 RPL3L RPL4 RPL5 RPL6 RPL7 RPL7A RPL8 RPL9 RPLP0 RPLP1 RPLP2 RPN1 RPN2 RPP14 RPP25 RPP30 RPP40 RPRD1A RPS10 RPS11 RPS12 RPS13 RPS14 RPS15 RPS15A RPS16 RPS17 RPS18 RPS19 RPS2 RPS20 RPS21 RPS23 RPS24 RPS25 RPS26 RPS27 RPS27A RPS27L RPS28 RPS29 RPS3 RPS3A RPS4X RPS5 RPS6 RPS7 RPS8 RPS9 RPSA RRBP1 RRM1 RRM2 RRM2B RRP1 RRP12 RRP15 RRP1B RRP9 RRS1 RSBN1L RSL1D1 RSPH6A RTCA RTCB RTF1 RTF2 RTN1 RTRAF RTTN RUFY1 RUVBL1 RUVBL2 RWDD2B S100A10 S100A11 S100A14 S100A16 S100A7 S100A8 S100A9 SACS SAE1 SAFB SAMHD1 SAMM50 SAP130 SAP18 SAR1A SARNP SARS2 SART1 SART3 SBDS SBSN SCAF1 SCAF8 SCLY SCO1 SCO2 SDE2 SDF2L1 SDF4 SDHA SDHB SEC13 SEC16A SEC23A SEC23B SEC23IP SEC24B SEC24C SEC31A SEC61A1 SEC61B SEC62 SECISBP2 SEH1L SELE SEMG1 SEMG2 SERBP1 SERF2 SERPINA12 SERPINB1 SERPINB12 SERPINB3 SERPINB6 SERPINH1 SET SF1 SF3A1 SF3A2 SF3A3 SF3B1 SF3B2 SF3B3 SF3B4 SF3B5 SF3B6 SFN SFPQ SFXN1 SGF29 SH3GL1 SH3PXD2B SHMT1 SHMT2 SIAH1 SIN3A SIRT1 SIRT5 SKIC8 SKP1 SLAIN1 SLC16A1 SLC1A5 SLC25A1 SLC25A11 SLC25A13 SLC25A22 SLC25A3 SLC25A4 SLC25A5 SLC25A6 SLC3A2 SLC4A1AP SLC5A7 SLIRP SLMAP SLX9 SMAD2 SMAD3 SMAP1 SMARCA5 SMARCC1 SMC1A SMC1B SMC2 SMC3 SMC4 SMC5 SMC6 SMCHD1 SMN1 SMNDC1 SMU1 SMYD5 SNAPIN SND1 SNRNP200 SNRNP40 SNRNP70 SNRPA SNRPA1 SNRPB2 SNRPC SNRPD1 SNRPD2 SNRPD3 SNRPE SNRPF SNRPG SNRPN SNU13 SNW1 SNX1 SNX18 SNX2 SNX27 SNX32 SNX4 SNX5 SNX6 SNX9 SOD1 SON SOS1 SPAG7 SPAST SPATA7 SPATS2L SPC24 SPC25 SPR SPRYD4 SPTAN1 SPTBN1 SPTBN2 SPTLC1 SPTY2D1 SRBD1 SREK1 SRM SRP14 SRP19 SRP54 SRP68 SRP72 SRP9 SRPK1 SRPK2 SRPRA SRPRB SRRM1 SRRM2 SRRT SRSF1 SRSF10 SRSF11 SRSF2 SRSF3 SRSF4 SRSF5 SRSF6 SRSF7 SRSF9 SSB SSBP1 SSR1 SSR2 SSR4 SSRP1 ST13 STAG2 STARD7 STAU1 STEEP1 STIP1 STK25 STK39 STK4 STMN1 STMN2 STOML2 STRAP STRN STRN3 STRN4 STT3A STT3B STUB1 SUB1 SUCLA2 SUCLG1 SUCLG2 SUGT1 SUMO2 SUPT16H SUPT7L SURF6 SYAP1 SYCE1 SYNCRIP TACC3 TACO1 TADA1 TADA3 TAF15 TAF6L TAF9 TAGLN2 TALDO1 TAOK2 TARBP2 TARDBP TARS1 TARS2 TBC1D15 TBC1D4 TBCA TBCB TBCC TBL1XR1 TBL2 TBL3 TCAF1 TCEA1 TCEAL4 TCERG1 TCF25 TCOF1 TCP1 TDP2 TECR TERF2 TERF2IP TEX10 TFAM TFB1M TFB2M TFCP2 TFG TFIP11 TFRC TGM3 THOC2 THOC3 THOC7 THRAP3 THYN1 TIGAR TIMM13 TIMM17A TIMM23 TIMM50 TIMM8B TIPRL TK1 TKFC TKT TLE3 TLN1 TMA16 TMA7 TMED2 TMED9 TMEM263 TMEM33 TMLHE TMOD3 TMPO TMSB10 TMSB4X TNIK TNPO1 TOE1 TOMM20 TOMM34 TOP1 TOPBP1 TP53 TP53BP1 TPI1 TPM4 TPP1 TPR TPRKB TPT1 TPX2 TRA2A TRA2B TRAF2 TRAF6 TRAM1 TRAP1 TRAPPC1 TRAPPC2L TRAPPC3 TRAPPC4 TRHDE TRIM25 TRIM28 TRIM65 TRIOBP TRIP12 TRIP13 TRIP4 TRIR TRMT10C TRMT112 TRMT1L TRMT2A TRMT6 TRMT61A TRPM3 TRPM7 TSEN34 TSG101 TSLIG3A TSLIG3B TSN TSNAX TSR1 TTC4 TTC8 TTLL12 TTN TUB TUBA1B TUBA1C TUBB TUBB2A TUBB3 TUBB4A TUBB4B TUBB6 TUBB8 TUBG1 TUFM TULP3 TUT7 TWF1 TWF2 TXLNA TXLNG TXN TXNDC5 TXNDC9 TXNL1 TXNRD1 U2AF1 U2AF2 U2SURP UACA UBA1 UBA3 UBA5 UBA52 UBA6 UBAP2 UBAP2L UBE2A UBE2C UBE2D1 UBE2D3 UBE2E1 UBE2G2 UBE2I UBE2L3 UBE2M UBE2N UBE2O UBE2S UBE2T UBLCP1 UBR5 UBTF UBXN1 UBXN7 UCHL1 UCHL5 UEVLD UFC1 UFSP2 UGDH UGGT1 UMPS UPF1 UPF2 UPF3B UPP1 UQCR10 UQCRC1 UQCRC2 URI1 USH1C USO1 USP1 USP10 USP16 USP24 USP28 USP34 USP42 USP5 USP7 USP9X UTP14A UTP18 UTS2 VAMP3 VAPA VAPB VARS1 VAT1 VBP1 VCP VCPIP1 VDAC1 VDAC2 VDAC3 VIM VPS26A VPS28 VPS29 VPS35 VPS37A VPS37B VPS37C VPS4A VPS52 VPS53 WARS1 WASF2 WASF3 WASL WDHD1 WDR11 WDR12 WDR18 WDR26 WDR3 WDR33 WDR36 WDR4 WDR43 WDR45B WDR48 WDR5 WDR6 WDR73 WDR77 WDR82 WNK1 WRAP53 WRNIP1 XPO1 XPOT XRCC5 XRCC6 XRN1 XRN2 YARS1 YARS2 YBX1 YBX3 YEATS4 YLPM1 YPEL5 YRDC YTHDC1 YTHDC2 YTHDF1 YTHDF2 YTHDF3 YWHAB YWHAE YWHAG YWHAH YWHAQ YWHAZ YY1 ZBTB11 ZC3H11A ZC3H13 ZC3H15 ZC3H4 ZC3H6 ZC3HAV1 ZC3HAV1L ZCCHC3 ZCCHC8 ZDHHC20 ZFC3H1 ZGPAT ZMAT2 ZMYM1 ZNF184 ZNF207 ZNF24 ZNF503 ZNF559 ZNF598 ZNF622 ZNF624 ZNF629 ZNF638 ZNF768 ZNF8 ZRANB2 ZSWIM4 ZYX
